Paper: PMC7532687
Source: Rummagene, which extracts columns of genes from supplementary tables. Genes are given as human symbols even where the study used another organism, and not in the table's order.

Column: thnov10p11264s2.xlsx-Table_S7-Unnamed_1
Caption: Supplementary tables  Click here for additional data file
Genes (512): ABI1 ABL1 ABL2 ACKR3 ACSL6 ACVR1 AFDN AFF1 AFF3 AFF4 AKAP9 AKT1 AKT2 AKT3 ALDH2 AMER1 APC AR ARHGEF12 ARID1A ARID1B ARID2 ARNT ASPSCR1 ASXL1 ATF1 ATIC ATM ATP1A1 ATR ATRX AURKA AXIN1 AXIN2 B2M BAP1 BCL10 BCL11A BCL11B BCL2 BCL3 BCL6 BCL7A BCL9 BCL9L BCORL1 BCR BIRC3 BLM BMPR1A BRAF BRCA1 BRCA2 BRD2 BRD3 BRD4 BRIP1 BTG1 BTK BUB1B CACNA1D CALR CAMTA1 CANT1 CARD11 CARS1 CASP8 CBFA2T3 CBFB CBL CBLC CCND1 CCND2 CCND3 CCNE1 CD274 CD74 CD79A CD79B CDC73 CDH1 CDH11 CDK12 CDK4 CDK6 CDKN2A CDKN2C CEBPA CEP43 CEP89 CHD4 CHEK2 CIC CIITA CLIP1 CLP1 CLTC CLTCL1 CNOT3 CNTRL COL1A1 COX6C CREB1 CREB3L1 CREB3L2 CREBBP CRKL CRLF2 CRTC1 CRTC3 CSF3R CTNNB1 CUX1 CXCR4 CYLD DAXX DDR2 DDX3X DDX5 DDX6 DEK DICER1 DNM2 DNMT3A DROSHA EBF1 ECT2L EGFR EIF4A2 ELF4 ELK4 ELL ELN EML4 EP300 EPAS1 EPHA3 EPS15 ERBB2 ERBB4 ERC1 ERCC2 ERCC3 ERCC4 ERG ERRFI1 ESR1 ETNK1 ETV1 ETV4 ETV6 EWSR1 EXT1 EXT2 EZH2 FAM131B FANCA FANCC FANCD2 FANCE FANCF FANCG FAS FAT4 FBXO11 FBXW7 FCGR2B FCRL4 FES FGFR1 FGFR2 FGFR3 FGFR4 FH FHIT FIP1L1 FLCN FLI1 FLT3 FLT4 FNBP1 FOXA1 FOXL2 FOXO1 FOXO3 FOXO4 FOXP1 FSTL3 FUBP1 FUS GAS7 GATA1 GATA2 GATA3 GMPS GNAQ GOLGA5 GOPC GPC3 GPHN H3-3A HERPUD1 HIF1A HIP1 HLA-A HLF HMGA1 HMGA2 HNF1A HNRNPA2B1 HOOK3 HOXA13 HOXA9 HOXC11 HOXD13 HSP90AA1 HSP90AB1 IDH1 IDH2 IGF1R IKBKB IKZF1 IL21R IL6ST IL7R IRF4 ITK JAK1 JAK2 JAK3 JAZF1 JUN KAT6A KAT6B KCNJ5 KDM5A KDM5C KDM6A KDSR KIAA1549 KIF5B KLF4 KLF6 KLK2 KMT2A KMT2C KMT2D KNL1 KRAS KTN1 LASP1 LCK LCP1 LEF1 LHFPL6 LIFR LMNA LMO1 LMO2 LRIG3 LSM14A LYL1 LZTR1 MAF MAFB MALT1 MAML2 MAP2K1 MAP3K1 MAP3K13 MAPK1 MAX MCL1 MDM2 MDM4 MECOM MED12 MEN1 MET MITF MLF1 MLH1 MLLT1 MLLT10 MLLT11 MN1 MRTFA MSH2 MSH6 MSI2 MSN MTCP1 MTOR MUC1 MUTYH MYC MYCL MYD88 MYH11 MYH9 MYO5A NAB2 NCKIPSD NCOA1 NCOA2 NCOR2 NF1 NF2 NFATC2 NFIB NFKB2 NFKBIA NFKBIE NIN NKX2-1 NONO NOTCH1 NOTCH2 NPM1 NR4A3 NRAS NRG1 NSD1 NSD2 NT5C2 NTRK1 NTRK3 NUMA1 NUP98 NUTM2A OMD P2RY8 PAFAH1B2 PALB2 PATZ1 PAX5 PBRM1 PCSK7 PDCD1LG2 PDE4DIP PDGFB PDGFRA PDGFRB PER1 PHF6 PICALM PIK3CA PIK3CB PIK3R1 PIM1 PLAG1 PLCG1 PML PMS1 PMS2 POLE POT1 POU2AF1 POU5F1 PPARG PPFIBP1 PPM1D PPP2R1A PRCC PRDM1 PRDM16 PREX2 PRF1 PRKACA PRKAR1A PRRX1 PSIP1 PTCH1 PTPN11 PTPN13 PTPRB PTPRC PTPRK PTPRT PWWP2A QKI RAB35 RABEP1 RAC1 RAD21 RAD51B RAF1 RALGDS RANBP17 RANBP2 RAP1GDS1 RB1 RBM10 RBM15 RECQL4 REL RHOH RMI2 RNF213 RNF43 ROS1 RPL22 RPL5 RPN1 RSPO2 RSPO3 RUNX1 RUNX1T1 SALL4 SDHB SDHC SET SETBP1 SETD2 SF3B1 SFPQ SFRP4 SH2B3 SH3GL1 SLC34A2 SLC45A3 SMAD2 SMAD4 SMARCA4 SMARCB1 SMARCD1 SMO SNX29 SOCS1 SOX2 SPECC1 SPEN SPOP SRC SRGAP3 SRSF2 SS18 SS18L1 SSX1 STAG2 STAT3 STAT5B STAT6 STIL STK11 STRN SUFU SUZ12 SYK TAL1 TAL2 TBL1XR1 TBX3 TCEA1 TCF12 TCF3 TCF7L2 TCL1A TENT5C TERT TET1 TET2 TFE3 TFEB TFG TFPT TFRC TGFBR2 THRAP3 TLX1 TMEM127 TMPRSS2 TNFAIP3 TNFRSF14 TNFRSF17 TOP1 TP63 TPM3 TPM4 TPR TRAF7 TRIM24 TRIM27 TRIM33 TRIP11 TRRAP TSC1 TSC2 TSHR TTL UBR5 USP6 USP8 VHL VTI1A WAS WIF1 WRN WT1 XPA XPC XPO1 YWHAE ZBTB16 ZCCHC8 ZFHX3 ZMYM2 ZNF331 ZNF384 ZNF521 ZNRF3 ZRSR2

Column: thnov10p11264s2.xlsx-Table_S7-Unnamed_2
Caption: Supplementary tables  Click here for additional data file
Genes (516): ABI1 ABL1 ABL2 ACKR3 ACSL6 ACVR1 AFDN AFF1 AFF3 AFF4 AKAP9 AKT1 AKT2 AKT3 ALDH2 AMER1 APC AR ARHGEF12 ARID1A ARID1B ARID2 ARNT ASPSCR1 ASXL1 ATF1 ATIC ATM ATP1A1 ATR ATRX AURKA AXIN1 AXIN2 B2M BAP1 BCL10 BCL11A BCL11B BCL2 BCL3 BCL6 BCL7A BCL9 BCL9L BCORL1 BCR BIRC3 BLM BMPR1A BRAF BRCA1 BRCA2 BRD2 BRD3 BRD4 BRIP1 BTG1 BTK BUB1B CACNA1D CALR CAMTA1 CANT1 CARD11 CARS1 CASP8 CBFA2T3 CBFB CBL CBLC CCND1 CCND2 CCND3 CCNE1 CD274 CD74 CD79A CD79B CDC73 CDH1 CDH11 CDK12 CDK4 CDK6 CDKN2A CDKN2C CEBPA CEP43 CEP89 CHD4 CHEK2 CIC CIITA CLIP1 CLP1 CLTC CLTCL1 CNOT3 CNTRL COL1A1 COX6C CREB1 CREB3L1 CREB3L2 CREBBP CRKL CRLF2 CRTC1 CRTC3 CSF3R CTNNB1 CUX1 CXCR4 CYLD DAXX DDR2 DDX3X DDX5 DDX6 DEK DICER1 DNM2 DNMT3A DROSHA EBF1 ECT2L EGFR EIF4A2 ELF4 ELK4 ELL ELN EML4 EP300 EPAS1 EPHA3 EPS15 ERBB2 ERBB4 ERC1 ERCC2 ERCC3 ERCC4 ERG ERRFI1 ESR1 ETNK1 ETV1 ETV4 ETV6 EWSR1 EXT1 EXT2 EZH2 FAM131B FANCA FANCC FANCD2 FANCE FANCF FANCG FAS FAT4 FBXO11 FBXW7 FCGR2B FCRL4 FES FGFR1 FGFR2 FGFR3 FGFR4 FH FHIT FIP1L1 FLCN FLI1 FLT3 FLT4 FNBP1 FOXA1 FOXL2 FOXO1 FOXO3 FOXO4 FOXP1 FSTL3 FUBP1 FUS GAS7 GATA1 GATA2 GATA3 GMPS GNAQ GOLGA5 GOPC GPC3 GPHN H3-3A H3C2 H4C9 HERPUD1 HIF1A HIP1 HLA-A HLF HMGA1 HMGA2 HNF1A HNRNPA2B1 HOOK3 HOXA13 HOXA9 HOXC11 HOXD13 HSP90AA1 HSP90AB1 IDH1 IDH2 IGF1R IKBKB IKZF1 IL21R IL6ST IL7R IRF4 ITK JAK1 JAK2 JAK3 JAZF1 JUN KAT6A KAT6B KCNJ5 KDM5A KDM5C KDM6A KDSR KIAA1549 KIF5B KLF4 KLF6 KLK2 KMT2A KMT2C KMT2D KNL1 KRAS KTN1 LASP1 LCK LCP1 LEF1 LHFPL6 LIFR LMNA LMO1 LMO2 LRIG3 LSM14A LYL1 LZTR1 MAF MAFB MALT1 MAML2 MAP2K1 MAP3K1 MAP3K13 MAPK1 MAX MCL1 MDM2 MDM4 MECOM MED12 MEN1 MET MITF MLF1 MLH1 MLLT1 MLLT10 MLLT11 MLLT6 MN1 MRTFA MSH2 MSH6 MSI2 MSN MTCP1 MTOR MUC1 MUTYH MYC MYCL MYD88 MYH11 MYH9 MYO5A NAB2 NCKIPSD NCOA1 NCOA2 NCOA4 NCOR2 NF1 NF2 NFATC2 NFIB NFKB2 NFKBIA NFKBIE NIN NKX2-1 NONO NOTCH1 NOTCH2 NPM1 NR4A3 NRAS NRG1 NSD1 NSD2 NT5C2 NTRK1 NTRK3 NUMA1 NUP98 NUTM2A OMD P2RY8 PAFAH1B2 PALB2 PATZ1 PAX5 PBRM1 PCSK7 PDCD1LG2 PDE4DIP PDGFB PDGFRA PDGFRB PER1 PHF6 PICALM PIK3CA PIK3CB PIK3R1 PIM1 PLAG1 PLCG1 PML PMS1 PMS2 POLE POT1 POU2AF1 POU5F1 PPARG PPFIBP1 PPM1D PPP2R1A PRCC PRDM1 PRDM16 PREX2 PRF1 PRKACA PRKAR1A PRRX1 PSIP1 PTCH1 PTPN11 PTPN13 PTPRB PTPRC PTPRK PTPRT PWWP2A QKI RAB35 RABEP1 RAC1 RAD21 RAD51B RAF1 RALGDS RANBP17 RANBP2 RAP1GDS1 RB1 RBM10 RBM15 RECQL4 REL RHOH RMI2 RNF213 RNF43 ROS1 RPL22 RPL5 RPN1 RSPO2 RSPO3 RUNX1 RUNX1T1 SALL4 SDHB SDHC SET SETBP1 SETD2 SF3B1 SFPQ SFRP4 SH2B3 SH3GL1 SLC34A2 SLC45A3 SMAD2 SMAD4 SMARCA4 SMARCB1 SMARCD1 SMO SNX29 SOCS1 SOX2 SPECC1 SPEN SPOP SRC SRGAP3 SRSF2 SS18 SS18L1 SSX1 STAG2 STAT3 STAT5B STAT6 STIL STK11 STRN SUFU SUZ12 SYK TAL1 TAL2 TBL1XR1 TBX3 TCEA1 TCF12 TCF3 TCF7L2 TCL1A TENT5C TERT TET1 TET2 TFE3 TFEB TFG TFPT TFRC TGFBR2 THRAP3 TLX1 TMEM127 TMPRSS2 TNFAIP3 TNFRSF14 TNFRSF17 TOP1 TP63 TPM3 TPM4 TPR TRAF7 TRIM24 TRIM27 TRIM33 TRIP11 TRRAP TSC1 TSC2 TSHR TTL UBR5 USP6 USP8 VHL VTI1A WAS WIF1 WRN WT1 XPA XPC XPO1 YWHAE ZBTB16 ZCCHC8 ZFHX3 ZMYM2 ZNF331 ZNF384 ZNF521 ZNRF3 ZRSR2

Column: thnov10p11264s2.xlsx-Table_S8-Unnamed_5
Caption: Supplementary tables  Click here for additional data file
Genes (87): ADH1C AGR2 BARX2 CALML5 CATSPERB CCR8 CDH3 CDKN2A CDX2 CKAP2L CLCA2 CP DERL3 DPP4 ECT2 EFNA2 EXO1 FEZF1 FOXE1 FOXO6 FUT6 GAL GOLGA7B GPR19 GREB1 GREM1 GSC GSDMC H2AC13 H2AC7 H2BC5 H3C4 IBSP IGLL5 IL36G IL36RN IL37 ITGA11 KCNJ1 KCNN4 LGSN LRRC26 MB MCM2 MKI67 MUC4 MUC5B MYEOV NPTX1 PAX9 PDX1 PGLYRP4 PIGR PLEKHN1 PLPP2 PODXL2 PSAT1 RAB26 RAD54L RRM2 RTN4RL2 SAPCD2 SCG5 SLC15A1 SLC44A5 SLC6A3 SLC7A5 SMIM31 SPINK1 SPINK2 SRMS STIL STRIP2 TBX15 TERT TESMIN TFAP2A THBS2 TMEM278 TNFRSF13C TNFRSF18 TNS4 TRIM15 TWIST1 UBD VPREB3 XDH

Column: thnov10p11264s2.xlsx-Table_S8-Unnamed_6
Caption: Supplementary tables  Click here for additional data file
Genes (92): ADH1C AGR2 BARX2 CALML5 CATSPERB CCR8 CDH3 CDKN2A CDX2 CKAP2L CLCA2 CP DERL3 DPP4 ECT2 EFNA2 EXO1 FEZF1 FOXE1 FOXO6 FUT6 GAL GOLGA7B GPR19 GREB1 GREM1 GSC GSDMC H2AC13 H2AC17 H2AC7 H2AC8 H2BC17 H2BC5 H2BC9 H3C4 H3C8 IBSP IGL IGLL5 IL36G IL36RN IL37 ITGA11 KCNJ1 KCNN4 LGSN LRRC26 MB MCM2 MKI67 MUC4 MUC5B MYEOV NPTX1 PAX9 PDX1 PGLYRP4 PIGR PLEKHN1 PLPP2 PODXL2 PSAT1 RAB26 RAD54L RRM2 RTN4RL2 SAPCD2 SCG5 SLC15A1 SLC44A5 SLC6A3 SLC7A5 SPINK1 SPINK2 SRMS STIL STRIP2 TBX15 TERT TESMIN TFAP2A THBS2 TMEM278 TNFRSF13C TNFRSF18 TNS4 TRIM15 TWIST1 UBD VPREB3 XDH

Column: thnov10p11264s2.xlsx-Table_S9-Unnamed_5
Caption: Supplementary tables  Click here for additional data file
Genes (44): ACKR1 ACVRL1 ADAM33 ADRB1 ARMH2 BTNL9 CCIN CCM2L CD93 CDH5 CLEC14A COLEC10 CXCL2 CXCL3 ENTREP1 EPAS1 FGFR4 FOXF1 FPR2 GP9 HYAL1 IL18R1 IL33R LIFR MAG MASP1 MEFV MGAT3 PIP5K1B PRKCE PTGDR RAMP3 S1PR1 SEMA3B SFTPC SGCG SHANK3 SMAD6 SPAAR SSTR1 STARD8 TAMALIN TMEM100 TSPAN18

Column: thnov10p11264s2.xlsx-Table_S9-Unnamed_6
Caption: Supplementary tables  Click here for additional data file
Genes (44): ACKR1 ACVRL1 ADAM33 ADRB1 BTNL9 CCIN CCM2L CD93 CDH5 CLEC14A COLEC10 CXCL2 CXCL3 ENTREP1 EPAS1 FGFR4 FOXF1 FPR2 GP9 GPIHBP1 HYAL1 IL18R1 IL33R LIFR MAG MASP1 MEFV MGAT3 PIP5K1B PRKCE PTGDR RAMP3 S1PR1 SEMA3B SFTPC SGCG SHANK3 SMAD6 SPAAR SSTR1 STARD8 TAMALIN TMEM100 TSPAN18

Column: thnov10p11264s2.xlsx-Table_S13-Unnamed_1
Caption: Supplementary tables  Click here for additional data file
Genes (40): ADORA2A BTLA CD200 CD200R1 CD244 CD27 CD274 CD276 CD28 CD40 CD40LG CD80 CD86 CEACAM1 CTLA4 HAVCR1 HAVCR2 ICOS ICOSLG IDO1 IL2RB KIR3DL1 LAG3 LAIR1 LGALS3 NECTIN2 PDCD1 PVR SLAMF1 TIGIT TNFRSF12A TNFRSF14 TNFRSF18 TNFRSF4 TNFRSF9 TNFSF14 TNFSF18 TNFSF4 TNFSF9 VTCN1
